Paper: PMC13662546
Source: Rummagene, which extracts columns of genes from supplementary tables. Genes are given as human symbols even where the study used another organism, and not in the table's order.

Column: v1.xml-TABLE_2-Gene
Genes (8): ACTA2, CCN2, COL1A1, COL3A1, FN1, PLOD1, RPLP0, SERPINE1
